Source: Rummagene, which extracts columns of genes from supplementary tables. Genes are given as human symbols even where the study used another organism, and not in the table's order.

Genes (21): ACE, ADH7, ALX1, APOD, ARHGDIB, CIDEC, DKK2, DLK1, EIF2S3, EPHA3, GATM, HOXA10, HOXA5, HOXC10, IRX1, IRX2, MMP2, NEGR1, OAS2, PTN, TBX15
Column: fendo-11-00138.nxml--Unnamed_0
Caption: expression of ALX1, PTN, HOXA5, IRX1, ACE, MMP2, and OAS2 (NM_002535.2 transcript variant 2) (**Table 2**)  Correlation of BMI and WHR with the mRNA expression in human adipose tissueALX1PTNEPHA3DKK2GATMNEGR1CD36 TV1CD36 TV3APODTbx5HOXC10HOXA5IRX1ACEDLK1ADH7IRX2ARHGDIBMMP2HOXA10CIDECOAS2TBX15EIF2S3

Paper: PMC7115744
